Paper: PMC8131738
Source: Rummagene, which extracts columns of genes from supplementary tables. Genes are given as human symbols even where the study used another organism, and not in the table's order.

Column: mmc7.xlsx-Represented_GO_and_Gene_LAP-Unnamed_4
Caption: Supplemental Table S1
Genes (286): ABCB7, ABCC1, ACLY, ACSL4, ACTBL2, ACTC1, ACTG1, ACTN1, ACTN4, AFAP1, AGR2, AHCTF1, AHNAK, AIFM1, AKAP8L, AKIP1, ALB, ALG1, ANK3, APAF1, ARG1, ASH1L, ASPH, ATAD3A, ATAD3B, ATP1A1, ATP2A2, ATP5F1A, ATP5F1B, ATP6V1H, AXL, AZGP1, BSG, CAD, CALM1, CALML5, CANX, CAPZA1, CAPZA2, CASP14, CAT, CCAR2, CCT2, CD2BP2, CEACAM1, CIP2A, CLPTM1, CLPTM1L, CMTR1, CNTNAP1, COG1, COL18A1, CPT1A, CSE1L, CSTA, CTNNB1, CYFIP2, CYP27A1, DBN1, DCD, DDX1, DDX20, DDX42, DHCR24, DHRS2, DHX9, DMBT1, DSC1, DSG1, DSG2, DSP, DUSP12, DUSP7, DYNC1H1, DYNC1I2, EARS2, ECPAS, EFNB2, EFTUD2, EIF3CL, EIF3I, EIF4G1, EPRS1, EXOC1, EXOC4, EXOC5, FABP5, FAR1, FARSA, FASN, FASTKD5, FHOD1, FKBP10, FKBP8, FLG2, FLII, FMNL2, FUBP3, GANAB, GCN1, GEMIN4, GEMIN5, GFM2, GLG1, GLMN, GNL3, GRM5, GSDMA, GSN, H2BC18, HBA1, HEATR1, HEATR3, HNRNPC, HNRNPU, HRNR, HSP90B1, HSPA1A, HSPA1L, HSPA5, HSPA8, HSPA9, HYOU1, IMMT, INF2, IPO7, JUP, KPNA2, KPNB1, KRT14, KRT15, KRT16, KRT17, KRT18, KRT19, KRT2, KRT3, KRT5, KRT6A, KRT6B, KRT77, KRT79, KRT80, KRT9, LARP1, LIMA1, LMNB1, LPCAT4, LRPPRC, LTF, LYZ, MAPK1, MATR3, MDN1, MMS19, MOGS, MRC2, MSH2, MSH6, MTOR, MUCL1, MYH10, MYH9, MYL12A, MYL6B, MYO1B, MYO1C, MYO1E, MYO6, MYOF, NAT10, NCAPD2, NCAPD3, NCCRP1, NCLN, NELFCD, NFKB2, NOMO1, NONO, NPAT, NSF, NUDT21, NUP205, NUP210, NUP93, P4HA1, P4HA2, P4HB, PANK4, PARK7, PCDHGC4, PDE3A, PDHB, PEG10, PIP, PKP1, PLEC, POLQ, PPARGC1A, PREX2, PRKDC, PRPF6, RCN3, RFC1, RIF1, RNF20, RNF213, RPN1, RPN2, RPS15, RPS27A, RPS3, RTCB, RTRAF, RUVBL1, RUVBL2, S100A10, S100A9, SCAMP1, SCAMP3, SCD, SCRN3, SDHA, SEC16A, SEL1L, SERPINB12, SF3B3, SH3BP2, SHROOM3, SLC1A5, SLC25A11, SLC25A13, SLC25A3, SLC25A5, SLC26A2, SLC3A2, SLC7A1, SLC7A11, SLC7A5, SMC2, SMC4, SNCA, SNRNP200, SPTAN1, SPTBN1, SPTLC1, TBC1D5, TBCD, TCP1, TELO2, TFRC, TGM1, TGM3, THBS1, TIMM50, TMEM245, TMOD3, TMPO, TNIP2, TNPO1, TNPO3, TPM2, TRIM28, TTBK1, TTI1, TUBA1B, TUBA1C, TUBB2B, TUBB6, U2AF2, UBA52, UBE4A, UBR3, VAC14, VARS1, VIL1, VIM, VIRMA, VMP1, WRNIP1, WTIP, XPO1, XPO5, XPO7, XPOT, ZNF296

Column: mmc7.xlsx-Represented_GO_and_Gene_BioID2-Unnamed_4
Caption: Supplemental Table S1
Genes (355): AAK1, AATF, ABCF1, ACACA, ACACB, ACLY, ACTR5, ADAMTS19, ADGRA2, ADNP, ADSL, AHNAK, AHSA1, ALB, ALDOA, ANKRD17, AP2M1, AP3D1, AP3S1, ARHGEF16, ARL6IP4, ASS1, ATP2A3, AURKA, AVL9, BBS1, BCAS2, BICD2, BLTP1, BOP1, BRDT, BUB3, C1orf35, CAAP1, CALM1, CAMSAP1, CAPZB, CBR1, CBX2, CCNB1, CCT2, CCT3, CCT4, CCT5, CCT6A, CCT8, CDC14A, CDC5L, CDSN, CEP290, CEP350, CFL1, CHAMP1, CHORDC1, CLDN8, CLINT1, CNOT12, COL13A1, COL6A5, COPA, CPSF6, CRH, CSDE1, CSNK1A1L, CSRP1, CSRP2, CTPS1, CTTN, CWC25, DCD, DDX17, DDX27, DDX39B, DDX46, DDX47, DDX6, DHX15, DHX29, DISC1, DNAJA1, DNAJB1, DNAJC21, DNAJC9, DSG1, DST, DUSP12, DUSP7, DVL1, DVL2, DVL3, DYNLL1, EDF1, EEF1A1, EEF1G, EEF2, EEFSEC, EHBP1, EIF1AY, EIF2S2, EIF2S3, EIF4A1, EIF4B, EIF4G1, EIF4G2, EIF5, EIF5AL1, EIF5B, ENO1, ERAP2, EZR, FASN, FBXW10, FGA, FLG2, FLNA, FLNB, FRG1, FSTL1, FTSJ3, FYB1, G3BP1, GALNT5, GANAB, GAPDH, GNL3, GOLGA2, GPX4, GRIN2A, GSTP1, GTPBP4, H1-2, H1-4, H1-5, H2AC1, HAL, HBS1L, HDLBP, HELZ, HMMR, HNRNPF, HNRNPH1, HNRNPK, HNRNPL, HSP90AA1, HSP90AB1, HSPA1A, HSPA8, HSPB1, IBSP, IFT74, IPO7, KCNB1, KIF2C, KNL1, KPNA2, KPNA6, KPNB1, KRT1, KRT10, KRT14, KRT16, KRT17, KRT5, KRT6A, KRT7, KRT77, KRT8, KRT9, KTN1, LANCL2, LARP1, LASP1, LDHA, LIMA1, LMNA, LPL, LSM2, LTV1, LUC7L, LUC7L2, LYAR, LYZ, MACO1, MAP4, MAPK1, MAT2A, MCM7, MED19, METAP2, MIF, MUC19, MYCBP2, MYH9, MYPN, NAP1L1, NAT10, NELFE, NF1, NHP2, NONO, NOP56, NOP58, NPM1, NR3C1, NSD3, NUCLEOLIN, NUP214, NUP88, NXN, OMG, PABPC3, PAICS, PALLD, PARD3B, PCBP1, PCBP2, PCCA, PCDHA9, PCNA, PDE4A, PDLIM1, PES1, PGAM5, PHB2, PITPNM3, PKM, PLEKHA2, PLIN2, POLD3, POLR1E, POLR1F, POLR1G, PPA1, PPIA, PPP1CB, PPP1R26, PRDX1, PRDX2, PRDX4, PRDX6, PRKAR2A, PRPF38A, PRPS1, PTBP1, RAB13, RACK1, RAD50, RAN, RANBP2, RANGAP1, RBBP6, RBM27, RBM39, RIF1, RIOK1, RNH1, RNPS1, RP9, RPL10, RPL12, RPL13, RPL17, RPL19, RPL22, RPL23, RPL26L1, RPL35, RPL36, RPL37A, RPL38, RPL9, RPS11, RPS12, RPS2, RPS21, RPS23, RPS25, RPS26, RPS3, RPS3A, RPS4X, RSBN1, RSRC1, RUVBL1, RUVBL2, RXRA, RYR3, S100A8, SART1, SDC1, SEC23B, SERBP1, SFSWAP, SLCO2B1, SLK, SMAD3, SMC5, SMN1, SNU13, SNW1, SPDL1, SQSTM1, SREK1, SREK1IP1, SRP14, SRP9, SRRM2, SRSF11, STEAP4, STRAP, SUB1, SURF6, SYNE1, TAF1, TAF4, TAGLN2, TAOK1, TBC1D2B, TCOF1, TCP1, THAP5, TJP1, TLN1, TMSB10, TNRC6B, TOE1, TPI1, TPR, TRIO, TRMT112, TTN, TUBA1A, TUBA1B, TUBB, TUBB4B, TXLNA, TXLNG, TXNL1, U2AF2, UBAP2L, UBE2M, UHRF1, UPF2, USP10, USP17L10, VARS1, VDAC3, WDR48, YWHAE, ZC3H15, ZFHX4, ZNF106, ZNF207, ZNF415, ZNF609
